Paper: PMC7250475
Source: Rummagene, which extracts columns of genes from supplementary tables. Genes are given as human symbols even where the study used another organism, and not in the table's order.

Column: pbio.3000705.s010.xlsx-organoid_major_celltype_DEGs-Unnamed_4; pbio.3000705.s011.xlsx-S2D_Fig-Unnamed_4
Caption: from 12 independent samples encompassing an average of 2,762 genes per cell (S2B Fig, **S1 Table**)  Samples and genes related to scRNA-seq data.The spreadsheets include the sample information of scRNA-seq, DEGs of major cell types of organoids, and GO terms of the DEGs between progenitor cells. DEG, differentially expressed gene; GO, Gene Ontology; scRNA-seq, single-cell RNA sequencing.(XLSX)  Click here for additional data file
Genes (723): TYMS NHLH1 PGM3 ANXA6 COPB2 ANXA2 RAB31 HERPUD1 TIMP3 RER1 LPL LSM4 EEPD1 MDFI GPR22 ZBTB20 NMU SAE1 RUNX1T1 S100A11 FBLN1 SLC32A1 NPM1 GPC4 CXCL14 PMP2 SRI TCP1 RHBDD2 CENPA NDNF CRABP1 ID2 TAC3 H2AZ1 ANP32E TUBB2B UBE2S RBFOX2 VDAC2 ANXA5 CUTA LDHA ARX HEPN1 QKI STMN2 BCAN TMEM123 HTRA1 VCAM1 OLFM3 TM9SF2 ARPC3 IGFBP5 DYNC2I2 MSMO1 ATF4 DLX1 YIPF2 CARHSP1 H4C3 PSAP SELENOK SCG5 CDK1 MAPT SERF2 RAMP1 HM13 YIF1A TIMP1 ASPM OCIAD2 SH3BGRL S100B PIR NEUROD6 GNG3 MLC1 CLMP OAT TCIM MFNG FRMD4B SGO1 AURKA NFIA PAQR6 STMN4 HSP90B1 IFITM2 MT3 PEA15 EPRS1 NRN1 PIM3 CENPN NEUROG1 MYO10 OLIG2 HEPACAM PDPN EGR1 GPX4 NUCKS1 SRA1 BBLN TMCO1 P4HB EFNB1 CITED2 DNAJC9 MFGE8 SNAP25 TMSB4X MEIS2 ALDH9A1 HLA-A MYCBP2 PPP1R17 CLU SERP1 SERPINE2 PTGDS MRPS6 DLL1 TAGLN3 TTR CYCS PSMC4 CTSD SOX9 CAMK2N1 GGH BIRC5 GAD2 TMPO NSG1 MT1X GNG5 CCDC88A CCNA1 CCNA2 BZW2 OTX2 MCM7 ASAH1 CAMK2B NKAP GAP43 LGALS3 TRPM3 LY6H MOXD1 GADD45G SRSF3 GORASP2 PSMA5 IGFBP2 DDIT3 RACGAP1 IGDCC3 SMC4 GAS1 PRELID1 NCALD SMOC1 GLUL LRRC3B SERPINF1 WSCD1 PMP22 HMGN3 TMEM98 FOXG1 POLR2C ZNRD2 PHYHIPL RNH1 CRABP2 BHLHE41 RRM2 VIM TCEA1 PGK1 MICA CPE POU3F4 TUBB4B SPOCK1 SELENOM EEF1D ANP32B SYP HES1 SOX11 NUF2 TLCD3B NQO1 EBNA1BP2 MAP1LC3B SPC24 NEFM HSPB1 SLC15A4 ABHD3 NFIB EOMES TUBB ABRACL PLS3 INKA2 BSG CCPG1 CHCHD10 NKAIN4 DBI WLS PCP4 ALDOA PON2 SNRPB POR GDF15 TCF4 TPBG RFX4 LAPTM4A NEK2 CD99 HMGB3 ZWINT IMPDH2 SP8 CSPG5 NEUROD1 CDKN2C SRP54 NEUROD2 ILK GRN CCNB1 RNASEH2A GFPT1 GAPDH NDP NOVA1 EDNRB EMX2 C11orf24 ELAVL4 CHST7 AURKB SLC16A3 PTTG1 LMNB1 S100A10 PRDX1 DNAJC3 MCUB FAM107A ZNF503 CENPH FTH1 KDELR2 CDKN1A KLHDC8B FAM181A PLTP BNIP3 CHPF SCGN EFNB2 CDKN2D EIF3M DLGAP5 SLC3A2 NRXN1 SGO2 TPT1 PCSK1N CENPE SPC25 ATP1B2 RIT2 HIP1 KIFC1 BTG2 CDO1 CDC20 AURKAIP1 ZEB1 CORO1C RAD51AP1 PDE4DIP MEST TMSB10 SFRP2 DLX5 LMO4 GPM6B PSAT1 ATF5 CAMKV AKAP9 DDAH1 BLVRB F3 LMO3 HSPH1 TUBB3 HOPX TMSB15A DDX18 CDCA3 KIF23 GOLT1B GNL2 SLC25A26 MYDGF CTSL PHGDH BEX1 HES6 NDRG2 EGFR CDK5R1 LAP3 TTYH1 DCX CALB2 SYT4 DLX2 MFSD2A CHMP4B DAD1 CSRP2 RAB9A LGALS1 LRRN1 RAN EZR AQP4 PHLDA1 CDT1 MIS18BP1 NELL2 TMED2 TOP2A MAP1B TUBB6 TMEM132A CDH2 NNAT CDKN3 GJA1 SERINC5 SEC13 JMJD6 TPX2 EPHX1 TXNRD1 RBP1 RND3 CNN3 TERF2IP SCG3 APOE RPA3 RPS5 RIPOR2 DLL3 ARL4C GINS2 IFI44L PKM DOK5 SCG2 ARF4 SPARC NARS1 DCN FERMT2 RTRAF ARPP21 P4HA1 CKS1B ARL6IP1 AUTS2 NEFL ZFPL1 ATP6V1G2 ARL1 ATP6V0B METRN DSEL HMGB1 MDH1 FAM181B SELENOP GMNN IFITM3 PMCH ZNF428 RHOBTB3 CDK6 MT2A SPRY1 SDCBP CALU CELF4 HJURP ENC1 SLA TUBB2A GPNMB DKK3 CEBPB PPP2R2B H2AZ2 GPR137B GHITM ADGRG1 CDCA5 ID1 DPYSL3 ADM FABP7 UBE2T RAB3A EEF1A2 MXD3 DCXR NSG2 HNRNPA2B1 CHD7 MT1E SRPRB HLA-C HILPDA TRH GAD1 TUBA4A CKAP2 CCDC34 FGFBP3 BUB3 SCRG1 STMN1 BCHE ZFP36L1 PRKX FAM110B DTYMK DCAF13 SND1 BASP1 RSPO3 SYT1 FAM89A SULF2 SQSTM1 PSMD8 ST8SIA5 ITM2C KIF20B TGIF1 MORF4L2 DYNC1I1 GPM6A CKAP2L TMED3 TRIB3 SURF4 FTL KRT10 FKBP10 EMX1 TUBA1B PTPRZ1 KLF7 SEC61A1 GATM SYAP1 SOX2 CDCA4 MCM3 TUBA1C PFN2 RGMA FABP5 ZFP36L2 ANKS1B PAK3 LUM RAD21 BCL11A NASP OLIG1 MEF2C NES SERPINH1 CENPM SPATS2L NTRK2 AGT NRIP3 HES4 ATF3 GLB1 CXCR4 MMP2 IQGAP2 LYPD1 RRM1 MELK KHDRBS3 CRYAB SMS SELENOS TSPAN13 ELAVL2 PTN SULF1 HLA-B RBBP7 CENPW TROAP ALKBH5 HMGN2 CHD3 PRXL2A TTC9B JPT1 TNC KLHL35 PBK SPARCL1 CLIC1 LSM5 PIMREG DBF4 SNU13 AIF1 COXFA4L2 CD24 MZT1 PLAAT3 TSHZ2 MTSS1 TMEM208 LAMP1 MKI67 RGS16 POU3F2 DHFR GDAP1L1 SSR4 PLP1 RPS16 MPC1 RANBP1 GPC1 OLFM1 RASL11B UBE2C TSC22D4 CYSTM1 HSPA9 PRSS23 SPP1 EPN2 CROT CXADR ATAT1 FXYD6 RHOC NPC2 ST13 DMRT3 HMGB2 LRRN3 PDLIM3 HSPA5 NEUROG2 MASP1 STC2 SNX3 ARF1 SCD PAFAH1B3 CNTNAP2 MGST1 ERBB4 KPNA2 USP1 DLK1 CENPK RCN1 PCNA DNAJC1 MFAP4 COX14 CRH TMBIM6 SHMT2 SSTR2 GTSE1 CIB1 NANS HS6ST2 MLLT11 SEZ6L2 PLPP3 DUT SPINT2 ERO1A KIF22 UQCRQ ITM2B CENPU LINGO1 CLDN10 NDFIP1 SAT1 SCD5 THRA ADGRV1 MAD2L1 CD9 CKS2 NUPR1 EIF1 PLPP5 PRC1 FOS SDC2 HMGCS1 LGALS3BP GSN FBXO5 NUSAP1 ID4 GRIA2 NDC80 AP1S2 NOL7 BHLHE22 ENO1 CCNB2 SLAIN1 IGFBP7 NPRL2 CKB MDK OSGIN1 SMC2 SLC4A4 NDUFV3 RTN1 CRMP1 SSR3 KNSTRN CD63 CDCA8 PRCP TUBA1A SNCA CLDN5 KIF2C LHX2 PPP1R15A TRMT112 PCLAF PDZRN3 SRPRA SLC1A5 SPECC1 ORC6 PRKCA MND1 ID3 TK1 LRIG1 TBR1 PSRC1 PLK1 RBMX NREP TACC3 TCF7L2 CA12 ANGPTL4 VGF CENPF SLC2A1 CDC25B MARCKSL1 RSPO2 NEU1 CREB3 NUDT1 XBP1 TMEM106C SOX4 CST3 DDIT4 ASCL1 LIX1 DEK HSPD1 TSPAN5 SLC1A3 SFRP1 LIMA1 B2M DDR1 ETV1 ADD3 CCNI MRPL55 H2AX
